Paper: PMC8519060 (part 1 of 2)
Gene lists read by software from the paper's tables and supplementary files (Rummagene). Names were converted to human gene symbols, whatever the organism studied; row order is not kept.

Column: ALZ-17-1509-s001.xlsx-STable2-Unnamed_3
Caption: sample quality control (QC) (see Methods), WGS data from 2247 individuals (NIMH n = **1**)  Supplementary information  Click here for additional data file
Genes (132): ADAMTS12, ADAMTS5, ADGRB3, AHDC1, AK8, AMER3, APOF, ARHGEF4, ARPP21, ASXL2, ATP6V0A4, BCAM, BCAR3, BCHE, BRINP2, C1orf53, C4orf33, CACNA1B, CADPS, CADPS2, CAMK1D, CAST, CBLC, CCDC18, CCDC74A, CCDC74B, CFC1, CITED2, COL12A1, COL5A2, COX7C, CST8, CTH, CYBC1, DIPK2A, DTNA, DTNB, DYSF, EFNA5, ELP6, EPHA3, FGF3, FNBP1L, FZD1, GALNT14, GAP43, GOLM1, GRM7, H3-4, HACD2, IKBIP, KBTBD8, KCND3, KCNH1, KCNH2, KCNQ5, KIF2B, LPP, LRFN5, MACC1, MAP1B, MARCHF2, MCTP2, METTL4, MIPOL1, MMADHC, MMD2, MOBP, MPPED2, MRPL3, MSI2, MTMR2, MZT2A, NAA35, NAV1, NCAM2, NECTIN2, NEK11, NETO1, NOS3, NTRK2, OBSCN, OPA1, OR4K14, OSTM1, PCDH18, PCDH7, PLPPR4, PTS, RAB6C, RIN3, RMI1, RND3, RNF111, RNF217, RUNX1, SALL3, SCN3A, SEC16B, SEL1L, SGK1, SLAMF1, SLC1A3, SLC28A3, SLFN5, SNRPF, SPATA22, STK32C, TENM4, TFG, TMEM100, TMEM167A, TMEM182, TOX2, TP73, TRDN, TSHZ3, TSLIG3A, TUBA3E, TUSC3, TUT7, UNC13C, UVRAG, WASF3, WDR75, WSB1, ZC3H4, ZNF414, ZNF432, ZNF596, ZNF615, ZNF737

Column: ALZ-17-1509-s001.xlsx-STable2-Unnamed_21
Caption: sample quality control (QC) (see Methods), WGS data from 2247 individuals (NIMH n = **1**)  Supplementary information  Click here for additional data file
Genes (71): ADAMTS12, ADGRB3, AK8, AMER3, ARHGEF4, ASXL2, ATP6V0A4, BCAR3, C1orf53, CACNA1B, CADPS, CADPS2, CAMK1D, CBLC, CCDC18, CCDC74B, CFC1, COL12A1, COL5A2, CYBC1, DTNA, DTNB, DYSF, ELP6, EPHA3, FGF3, FNBP1L, GALNT14, GOLM1, GRM7, HACD2, IKBIP, KCND3, KCNH1, KCNH2, KCNQ5, LPP, LRFN5, MAP1B, MARCHF2, MIPOL1, MMD2, MRPL3, MSI2, NAA35, NAV1, NECTIN2, NEK11, NOS3, NTRK2, OBSCN, OR4K14, OSTM1, PLPPR4, RIN3, RNF217, RUNX1, SCN3A, SLAMF1, SLTM, SPATA22, STK32C, TENM4, TFG, TRDN, UNC13C, WASF3, WDR75, ZC3H4, ZNF414, ZNF614

Column: ALZ-17-1509-s001.xlsx-STable3-Unnamed_3
Caption: sample quality control (QC) (see Methods), WGS data from 2247 individuals (NIMH n = **1**)  Supplementary information  Click here for additional data file
Genes (21): ABI3, AHNAK, AMT, BSG, CD2AP, DEFA6, FCMR, HGFAC, ISM2, MUC17, NLRC3, NRAP, NUDT18, PLCG2, PLEKHG4, PLVAP, RHBDF1, SEC14L6, SNX1, TRAF3IP2, TREM2

Column: ALZ-17-1509-s001.xlsx-STable4-Unnamed_3
Caption: sample quality control (QC) (see Methods), WGS data from 2247 individuals (NIMH n = **1**)  Supplementary information  Click here for additional data file
Genes (36): ABCA7, ACE, ADAM10, ADAMTS1, ADAMTS4, ALPK2, APH1B, APP, BIN1, CASS4, CD2AP, CD33, CLNK, CLU, CNTNAP2, CR1, ECHDC3, EPHA1, FERMT2, HESX1, INPP5D, IQCK, MEIOSIN, MS4A2, MS4A6A, NYAP1, PICALM, PSEN1, PSEN2, PTK2B, SCIMP, SLC24A4, SORL1, SPI1, TREM2, WWOX

Column: ALZ-17-1509-s001.xlsx-STable4-Unnamed_21
Caption: sample quality control (QC) (see Methods), WGS data from 2247 individuals (NIMH n = **1**)  Supplementary information  Click here for additional data file
Genes (35): ABCA7, ADAM10, ADAMTS1, ADAMTS4, ALPK2, APH1B, APP, BIN1, CASS4, CD2AP, CD33, CLNK, CLU, CNTNAP2, CR1, ECHDC3, EPHA1, FERMT2, HESX1, INPP5D, IQCK, MEIOSIN, MS4A2, MS4A6A, NYAP1, PICALM, PSEN1, PSEN2, PTK2B, SCIMP, SLC24A4, SORL1, SPI1, TREM2, WWOX

Column: ALZ-17-1509-s001.xlsx-STable5-Unnamed_3
Caption: sample quality control (QC) (see Methods), WGS data from 2247 individuals (NIMH n = **1**)  Supplementary information  Click here for additional data file
Genes (27): ABCA7, ABI3, ADAM10, ADAMTS4, ALPK2, APH1B, APOE, BIN1, CASS4, CD2AP, CD33, CLNK, CLU, CNTNAP2, CR1, ECHDC3, HESX1, HLA-DRB1, INPP5D, KAT8, MS4A6A, PICALM, SCIMP, SLC24A4, SORL1, TREM2, ZCWPW1

Column: ALZ-17-1509-s001.xlsx-STable6-Unnamed_3
Caption: sample quality control (QC) (see Methods), WGS data from 2247 individuals (NIMH n = **1**)  Supplementary information  Click here for additional data file
Genes (23): ABCA7, ACE, ADAM10, ADAMTS1, APOE, BIN1, CASS4, CD2AP, CLU, CR1, ECHDC3, EPHA1, FERMT2, INPP5D, MS4A2, NYAP1, PICALM, PTK2B, SLC24A4, SORL1, SPI1, TREM2, WWOX

Column: ALZ-17-1509-s001.xlsx-STable6-Unnamed_4
Caption: sample quality control (QC) (see Methods), WGS data from 2247 individuals (NIMH n = **1**)  Supplementary information  Click here for additional data file
Genes (23): ABCA7, ADAM10, ADAMTS1, APOE, BIN1, CASS4, CD2AP, CLU, CR1, CYB561, ECHDC3, EED, EPHA1, FERMT2, INPP5D, MS4A6A, NYAP1, PTK2B, SLC24A4, SORL1, SPI1, TREM2, WWOX

Column: ALZ-17-1509-s001.xlsx-STable7-Unnamed_3
Caption: sample quality control (QC) (see Methods), WGS data from 2247 individuals (NIMH n = **1**)  Supplementary information  Click here for additional data file
Genes (43): ADGRB3, AKR1E2, APC, BICC1, C1orf53, C2CD3, CD55, CLSTN2, COL12A1, CTNNA2, DYNC2I1, DYSF, EFCAB6, EGLN3, FHL2, FZD1, GFM1, HACE1, ITGB3, KIF2A, LMOD1, MAGI2, MAP3K7, MAST4, MBD2, MCPH1, MPHOSPH8, NEK11, NXPE4, OR5AN1, PBX1, PPM1L, PRKCH, PSPC1, RASEF, ROBO1, RPS24, RPS6KC1, SUGCT, UCK2, ZMYM5, ZNF432, ZPLD1

Column: ALZ-17-1509-s001.xlsx-STable8-Unnamed_3
Caption: sample quality control (QC) (see Methods), WGS data from 2247 individuals (NIMH n = **1**)  Supplementary information  Click here for additional data file
Genes (5): ABCA7, ATP8B4, ORC6, SORL1, TREM2

Column: ALZ-17-1509-s001.xlsx-STable9-Unnamed_3
Caption: sample quality control (QC) (see Methods), WGS data from 2247 individuals (NIMH n = **1**)  Supplementary information  Click here for additional data file
Genes (39): ABCA7, ABI3, ACE, ADAM10, ADAMTS1, ADAMTS4, ALPK2, APH1B, APOE, APP, BIN1, CASS4, CD2AP, CD33, CLNK, CLU, CR1, ECHDC3, EPHA1, FERMT2, HESX1, HLA-DRB1, INPP5D, IQCK, KAT8, MEIOSIN, MS4A2, MS4A6A, NYAP1, PICALM, PSEN1, PSEN2, PTK2B, SCIMP, SLC24A4, SORL1, SPI1, TREM2, ZCWPW1

Column: ALZ-17-1509-s001.xlsx-STable10-Unnamed_3
Caption: sample quality control (QC) (see Methods), WGS data from 2247 individuals (NIMH n = **1**)  Supplementary information  Click here for additional data file
Genes (134): ACAD11, ADGRL3, AMZ2, ANK3, ANKFN1, APOC1, APOE, ARGLU1, ARRDC4, ASB13, ASIC2, ATXN1, AUTS2, BARHL2, BTBD2, CCDC91, CEP57L1, CIDEA, CLASP2, CLSTN2, COG6, COL12A1, COL23A1, CSMD1, CSNK2A2IP, CSRNP3, CUBN, CYSLTR2, DBX2, DGLUCY, DHX15, DLC1, DNAJC13, DOCK1, DSCAM, DYSF, EHBP1, ELOVL5, EMP2, ERCC4, ESRRG, FAM167A, FAM181B, FAM90A26, FBLN1, FBXO33, FRY, FZD1, GABRG1, GLRX3, GPHN, HEMK2, HMX1, IL38, INAVA, ISM2, ITGA9, ITGB3, KCNQ5, KIF2A, KIF2B, KLHL6, KRT80, LMO3, LRP1B, LRRC4C, LRRIQ1, LRRK2, LUC7L3, MCPH1, METTL4, MMADHC, MMP16, NALCN, NDST1, NEK11, NELL2, NPAS3, NTM, OR5A2, OR5AN1, OSBPL10, PARP1, PDE3A, PDHA2, PHACTR3, PIEZO1, PLA2G4A, PLCB1, POM121L12, POTEC, PRKG1, PRLHR, PRR16, PTPN3, PTPRD, PTPRM, RBM43, RPL34, SAMD4A, SAMHD1, SCAND3, SCRIB, SEC16B, SEL1L, SLC25A19, SLC28A3, SLC2A13, SLC8A1, SLC8A3, SLITRK1, SMARCA2, SNX10, SOBP, SPTLC1, SPTLC2, STRN3, STUM, SUGCT, SYDE2, SYNM, TCF12, TCHH, TGFBR2, TOM1L1, TOMM40, TSHZ3, UCK2, VN1R4, VTI1B, WDPCP, ZFYVE28, ZNF800, ZNF816

Column: ALZ-17-1509-s001.xlsx-STable12-Unnamed_3
Caption: sample quality control (QC) (see Methods), WGS data from 2247 individuals (NIMH n = **1**)  Supplementary information  Click here for additional data file
Genes (606): ABCA13, ABCA8, ACHE, ACOX2, ACTBL2, ACTR3B, ACVR2A, ADAM18, ADGRA3, ADGRB3, ADGRF3, ADGRL3, ADIPOQ, AGBL4, AKAIN1, AKIRIN2, AKR1E2, ALCAM, ALDH1B1, ALMS1, ALX1, ANGPT1, ANK3, ANXA2, ANXA3, AP5Z1, APBB2, APOF, APP, ARAP2, ARIH1, ARL4A, ARPP21, ARRDC3, ARRDC4, ARSB, ASTN2, ATF7IP, ATG4C, ATP7B, ATR, ATXN7L3B, AUTS2, B3GAT1, BAALC, BCAM, BCL11A, BDH1, BICD1, BMP10, BMP2K, BMP4, BMPR1B, BNC2, BOD1L1, BRINP3, BTBD3, BTF3, C10orf90, C11orf87, C1orf159, C20orf203, C8B, CADM2, CAMTA1, CBLN4, CCDC126, CCDC170, CCDC178, CCDC179, CCDC54, CCND1, CD69, CD82, CD83, CDC14C, CDC42BPA, CDC5L, CDCA7L, CDH10, CDH12, CDH3, CDH5, CDIN1, CDKAL1, CELF4, CFAP58, CFDP1, CGGBP1, CHCHD3, CHMP4B, CLEC2D, CLEC4A, CLRN1, CLTA, CMTM6, CNTN1, CNTNAP2, COL11A1, COL4A1, COPS8, COX18, CPSF1, CREB5, CREG2, CRISPLD2, CSF2RB, CTBP2, CTLA4, CTNNA3, CTNND1, CXCL6, CXCR4, CXCR5, CXXC5, CYBA, CYCS, DAB1, DAZL, DCC, DCDC1, DCN, DDX10, DEPDC1, DES, DGKB, DKK2, DLEU7, DLG2, DLGAP2, DLL1, DMAC1, DMBT1, DNAH3, DNAH5, DNAJC11, DNPEP, DOCK10, DOCK9, DOK5, DPP10, DPP6, DPRX, DRC8, DSG1, DTNA, EBF1, EDIL3, EDNRB, EEPD1, EFNA5, EGFR, EIPR1, ELAVL2, ELF1, ELFN1, EMCN, ENTPD1, EP300, EPB41L2, EPDR1, EPHA7, EPS8, ERBB4, ERBIN, ERICH3, EVL, EXOC4, EXOC6B, EYS, FAM107B, FAM76B, FBRSL1, FBXL17, FBXO15, FBXW11, FCRL5, FER, FETUB, FGF14, FHL2, FIGN, FIP1L1, FLRT2, FMN1, FMN2, FNBP1L, FOCAD, FOXK2, FPGT-TNNI3K, FRAS1, FSCN3, FSTL5, FUT9, GABRB1, GABRG2, GALC, GALNT14, GALNT17, GALNT5, GAREM1, GAS2, GBE1, GCC1, GCNT1, GCNT2, GDF6, GJC3, GLTP, GLYATL1, GMNN, GNAQ, GNG7, GNPDA1, GOLGA3, GOLM1, GPAT4, GPC5, GPC6, GPR157, GPR65, GPRIN3, GRB14, GRIFIN, GRIK2, GSDME, GTF2IRD1, GXYLT1, HACD2, HAS2, HCN1, HCRTR2, HDAC9, HEATR1, HECW1, HEPHL1, HES1, HES2, HIVEP3, HLA-DOB, HNF4G, HS6ST1, HSPA12A, HTR1B, ICE1, ID2, ID4, IFI27L2, IGF2BP3, IKZF1, IL10, IL12B, IL12RB2, IL1RAP, ILF3, IMMP2L, IMP4, IMPG1, INPP4B, INPP5B, IQCJ-SCHIP1, IQCM, IQGAP2, IRS1, IRX5, ISL1, ITGBL1, IVD, JAK1, JARID2, KANK1, KAZN, KCMF1, KCNH7, KCNH8, KCNIP1, KCNIP4, KCNJ3, KCNK5, KCTD1, KHDRBS2, KITLG, KLHL29, KLHL32, KLKB1, KLRG1, KNL1, KPNA6, L1TD1, LAMA1, LAMC1, LAMC2, LARGE1, LBH, LCK, LEUTX, LHFPL3, LINC02210-CRHR1, LMCD1, LMNTD1, LRFN2, LRFN5, LRP12, LRRC4C, MACROD2, MAFB, MAFK, MAGI2, MANSC1, MAP1LC3B2, MAP1LC3C, MAP3K7, MARK4, MAT2B, MC4R, MCCC2, MCTP1, MDGA2, MED10, MED13L, MED30, MEF2A, MEF2D, MELTF, MGST3, MITF, MMS22L, MORN5, MRPL39, MRPS27, MSR1, MUC12, MYH10, MYOCD, MYOM2, NAA11, NAF1, NALF1, NAT2, NCKAP5, NCMAP, NCOR2, NECTIN1, NEDD4L, NEK10, NFASC, NFE2L3, NGFR, NKD1, NME7, NMU, NNT, NOVA2, NPAS2, NR3C2, NRCAM, NUAK1, NUDT12, NWD2, NXPH1, OLFM4, OMA1, OR2Y1, OR7D4, OR9Q1, OTX2, OXNAD1, PABPC4L, PACSIN2, PALLD, PAM, PANX1, PARP1, PATL1, PCDH10, PCDH15, PCDH18, PCDH7, PCIF1, PCNX1, PCSK2, PCSK5, PDE9A, PDHA2, PDILT, PENK, PEX5L, PFN2, PGAM5, PIEZO2, PIWIL1, PKHD1L1, PKIA, PKIG, PLAG1, PLD5, PLEKHA7, PLEKHB2, PLEKHG5, PLXDC2, PLXNA2, PLXNC1, PMP22, PNPLA8, POMC, POTED, PPP2R2B, PPP2R2D, PRDM8, PRDM9, PREX2, PRKG1, PRKN, PRMT6, PRPSAP1, PRSS51, PSD2, PSD3, PSMB1, PSMG1, PSMG2, PSRC1, PTGER2, PTGR2, PTHLH, PTK7, PTPRD, PTPRM, PTPRN2, PTPRU, PXK, QKI, RAB11B, RAB28, RAB38, RAB6C, RAB7A, RAD51, RAD51AP2, RALGPS2, RALY, RANBP17, RANBP3, RANBP3L, RAPGEF5, RARS2, RASAL2, RASGEF1C, RBFOX1, RBM33, RERG, RFK, RFLNA, RFTN1, RFX2, RGS18, RGS6, RIOK2, RMDN2, RMI1, RNF144A, RNF152, RNF166, RNF175, ROBO1, ROBO2, ROR1, RPL10L, RPP14, RPRD1B, RPS12, RPS6KA2, RPS6KC1, RRAGC, RSPO4, RTL6, RUNX1T1, RYR2, SCN7A, SCN9A, SCRG1, SDC4, SDK1, SDR16C5, SEL1L, SEMA6A, SEMA6D, SESN3, SFT2D1, SGK2, SHISA9, SHOC1, SKOR2, SLC10A1, SLC14A2, SLC16A7, SLC18B1, SLC1A5, SLC25A15, SLC2A7, SLC30A5, SLC35B3, SLC41A1, SLC44A3, SLC8A1, SMIM21, SMOC1, SMTNL2, SMYD3, SNAI3, SNCA, SND1, SNTG1, SORCS1, SPACA3, SPATS2L, SREK1, SRRM4, SRSF5, ST7, STIM2, STK31, STMND1, STRA8, SUCLG2, SUGCT, SUMF1, SYBU, TAFA2, TAFA5, TAP1, TBL1XR1, TBX3, TBX5, TCF7L1, TCF7L2, TEKT3, TENM2, TENM3, TEX51, TFDP2, TGFBRAP1, THSD7B, TLE1, TLX1, TLX3, TMCC3, TMEM132C, TMEM14B, TMEM229A, TMTC4, TNFAIP2, TNFRSF21, TNIP1, TNS3, TOX3, TP53I11, TPBG, TPRN, TRAF3IP3, TRIM33, TRIM36, TRIM56, TRIM61, TRPS1, TSC22D1, TTC29, TTC32, TTI1, TXNDC16, TYK2, UBAC2, UBE2L6, UBR1, UBXN10, UGCG, UGT1A8, UNC13C, UQCRFS1, USP13, VASH1, VAV2, VEGFC, VRK1, VSTM2A, VSTM5, VWA8, VWC2, WDR5, WLS, WNT9A, WWTR1, XRN1, XXYLT1, XYLT1, YY1, ZFP64, ZNF274, ZNF385D, ZNF596, ZNF618, ZNF621, ZNF628, ZNF800, ZNF804B, ZNRF1

Column: ALZ-17-1509-s001.xlsx-STable12-Unnamed_19
Caption: sample quality control (QC) (see Methods), WGS data from 2247 individuals (NIMH n = **1**)  Supplementary information  Click here for additional data file
Genes (551): ABCA13, ABCA8, ABRA, ACHE, ACOX2, ACTBL2, ACTR3B, ADGRA3, ADGRB3, ADGRF1, ADIPOQ, AGBL4, AKAIN1, AKIRIN2, AKR1E2, ALDH1B1, ALMS1, ALX1, ANK3, ANXA2, AP5Z1, APBB2, APOF, APP, ARL4A, ARPP21, ARRDC3, ARRDC4, ASTN2, ATF7IP, ATG4C, ATP7B, ATR, ATXN7L3B, AUTS2, B3GAT1, BCL11A, BCL11B, BDH1, BDP1, BICD1, BMP10, BMP2K, BMP4, BMPR1B, BRINP3, BTBD3, BTF3, C10orf90, C11orf87, C1orf159, C8B, CAMTA1, CBLN4, CCDC126, CCDC170, CCDC178, CCDC70, CCND1, CD69, CD82, CD83, CDC42BPA, CDC5L, CDCA7L, CDH10, CDH12, CDH3, CDH5, CDIN1, CDKAL1, CELF4, CELF6, CFDP1, CGGBP1, CHCHD3, CLEC2D, CLEC4A, CLINT1, CMTM7, CNTN1, CNTNAP2, COL11A1, COL4A1, COPS8, COX18, CPSF1, CREB5, CREG2, CRISPLD2, CSF2RB, CTBP2, CTLA4, CTNNA3, CTNND1, CXCL6, CXCR4, CXCR5, CYBA, CYCS, CYP26B1, DAB1, DAZL, DCAF13, DCC, DCDC1, DCN, DCTD, DEPDC1, DES, DGKB, DKK2, DLG2, DLGAP2, DMAC1, DMBT1, DMRT1, DNAH3, DNAH5, DNAJC11, DNPEP, DOCK10, DOK5, DPP10, DPP6, DPRX, DRC8, DSG1, DTNA, EDIL3, EEPD1, EGFR, ELAVL2, ELF1, ELFN1, EMCN, EP300, EPB41L2, EPHA7, EPS8, ERBB4, ERBIN, EVL, EXOC4, EYS, F11, FAM107B, FAM120B, FAM76B, FBRSL1, FBXO15, FBXW11, FCRL5, FER, FETUB, FGF14, FHL2, FIGN, FIP1L1, FLRT2, FMN1, FMN2, FNBP1L, FOCAD, FOXK2, FRAS1, FSTL5, FUT9, GABRB1, GABRG2, GALC, GALNT14, GALNT17, GALNT5, GAREM1, GAS2, GBE1, GCC1, GCNT1, GCNT2, GDF6, GJC3, GLTP, GLYATL1, GNAQ, GNE, GNG7, GNPDA1, GOLGA6B, GOLM1, GPAT4, GPC5, GPC6, GPR65, GRB14, GRIFIN, GRIK2, GRM8, GSDME, GTF2IRD1, GXYLT1, HABP2, HACD2, HAS2, HCN1, HCRTR2, HDAC9, HEATR1, HECW1, HEPHL1, HES1, HES2, HIVEP3, HLA-DOB, HNF4G, HNMT, HS6ST1, HSPA12A, HTR1B, ICE1, IFI27L2, IGF2BP3, IKZF1, IL10, IL12B, IL12RB2, IL15, IL1RAP, ILF3, IMP4, IMPG1, INHBA, INPP5B, IQGAP2, IRS1, ISL1, ITGBL1, IVD, JAK1, JARID2, KAZN, KCNH7, KCNH8, KCNIP4, KCNJ3, KCNK5, KCNMB1, KHDC1, KHDRBS2, KITLG, KLHL29, KLHL32, KLRG1, KPNA6, L1TD1, LAMA1, LAMC1, LAMC2, LARGE1, LBH, LCK, LEUTX, LHFPL2, LHFPL3, LINC02210-CRHR1, LMNTD1, LRFN2, LRFN5, LRP12, LRP6, LRRC4C, LRRC53, LRRN1, MACROD2, MAFB, MAFK, MAGI2, MAP1LC3C, MAP3K7, MAT2B, MC4R, MCTP1, MDGA2, MED10, MED13L, MED30, MEF2A, MEF2D, MELTF, MGST3, MITF, MMS22L, MORN4, MORN5, MPPED2, MRPS27, MRPS30, MSR1, MSRA, MUC12, MYH10, MYOCD, MYOM2, NAF1, NALF1, NAT2, NCKAP5, NCMAP, NCOR2, NEBL, NECTIN1, NECTIN2, NEDD4L, NEK10, NFASC, NFE2L3, NGFR, NKD1, NME7, NMU, NNT, NOL4L, NOVA2, NPAS2, NR3C2, NRCAM, NUAK1, NUDT12, NXPH1, OR2Y1, OR7D4, OR9Q1, PABPC4L, PACSIN2, PAK1IP1, PALLD, PAM, PANX1, PARP1, PATL1, PAX4, PCDH10, PCDH15, PCIF1, PCNX1, PCSK2, PCSK5, PDE9A, PDILT, PEX5L, PFN2, PGAM5, PGCKA1, PIEZO2, PIWIL1, PKHD1L1, PKIA, PKIG, PLAG1, PLD5, PLEKHA7, PLEKHB2, PLEKHG5, PLXNA2, PLXNC1, PMP22, PNPLA8, POMC, POU4F2, PPP2R2B, PPP2R2D, PRDM8, PRDM9, PREX2, PRKG1, PRKN, PRPSAP1, PSD2, PSD3, PSMB1, PSMG1, PSMG2, PSRC1, PTGER2, PTGR2, PTHLH, PTK7, PTPRD, PTPRM, PTPRN2, PTPRU, PXK, QKI, RAB11B, RAB28, RAB38, RAB6C, RAB7A, RAD51, RAD51AP2, RALGPS2, RALY, RANBP17, RANBP3, RANBP3L, RARS2, RASAL2, RASGEF1C, RBFOX1, RBM33, RERG, RFK, RFLNA, RFTN1, RFX2, RGS18, RGS6, RMDN2, RMI1, RNF144A, RNF152, RNF166, RNF175, ROBO1, ROBO2, ROR1, RPL10L, RPRD1B, RPS12, RPS6KA2, RPS6KC1, RRAGC, RSPO4, RUNX1T1, RYR2, SCN7A, SCN9A, SCRG1, SDC4, SDK1, SDR16C5, SEL1L, SELENOH, SEMA6D, SESN3, SFT2D1, SGK2, SHISAL1, SLC10A1, SLC14A2, SLC16A7, SLC18B1, SLC1A5, SLC25A15, SLC2A7, SLC30A5, SLC41A1, SLC8A1, SMIM21, SMOC1, SMTNL2, SMYD3, SNAI3, SNCA, SND1, SNTG1, SORCS1, SORCS3, SPACA3, SPATS2L, SREK1, SRSF5, ST7, STIM2, STK31, STMND1, STRA8, SUCLG2, SVIP, SYBU, SYT6, TAFA2, TAFA5, TBX3, TBX5, TCF7L1, TEKT3, TEX51, TFDP2, TGFBRAP1, TIGD2, TLE1, TLX1, TLX3, TMCC3, TMEM132C, TMEM14B, TMEM229A, TNFAIP2, TNIP1, TNS3, TOX3, TP53I11, TPBG, TPRN, TRAF3IP3, TRAPPC12, TRIM36, TRIM56, TSC22D1, TTBK2, TTC29, TTC32, TTI1, TYK2, UBAC2, UBE2L6, UBXN10, UGCG, UNC13C, UQCRFS1, USP13, VASH1, VAV2, VEGFC, VRK1, VSTM2A, VSTM5, VWA8, VWC2, WDR5, WLS, WNT9A, WSCD1, WWTR1, XRN1, XXYLT1, XYLT1, YY1, ZBTB8B, ZFP64, ZFPM2, ZNF274, ZNF385D, ZNF410, ZNF596, ZNF618, ZNF621, ZNF628, ZNF804B, ZNRF1

Column: ALZ-17-1509-s001.xlsx-STable12-Unnamed_20
Caption: sample quality control (QC) (see Methods), WGS data from 2247 individuals (NIMH n = **1**)  Supplementary information  Click here for additional data file
Genes (260): ADGRB3, AGBL4, AKIRIN2, ALMS1, ANK3, ANXA2, APBB2, APP, ASTN2, ATF7IP, ATP7B, ATR, AUTS2, BDP1, BMP2K, BMPR1B, C10orf90, CAMTA1, CCDC170, CCDC178, CDC42BPA, CDH12, CDH3, CDIN1, CDKAL1, CELF6, CFDP1, CLEC2D, CMTM7, CNTN1, CNTNAP2, CPSF1, CREB5, CREG2, CRISPLD2, CTNNA3, CXCR5, CYBA, DAB1, DAZL, DCAF13, DCDC1, DGKB, DKK2, DLG2, DLGAP2, DMBT1, DNAH3, DNAJC11, DNPEP, DOCK10, DPP10, DRC8, DTNA, EEPD1, EGFR, ELAVL2, ELF1, EMCN, EPB41L2, EPS8, ERBB4, ERBIN, EVL, FAM107B, FAM120B, FBXW11, FETUB, FGF14, FHL2, FIGN, FIP1L1, FMN1, FMN2, FNBP1L, FOCAD, FOXK2, FRAS1, GABRB1, GALC, GALNT14, GALNT17, GAREM1, GAS2, GCNT1, GCNT2, GLTP, GLYATL1, GNAQ, GNG7, GOLM1, GPAT4, GPC5, GPC6, GPR65, GRB14, GSDME, GTF2IRD1, HACD2, HDAC9, HEATR1, HECW1, HEPHL1, HIVEP3, HSPA12A, IL12RB2, ILF3, IMP4, INPP5B, IVD, JAK1, KAZN, KCNH8, KCNIP4, KCNK5, KHDRBS2, KLHL32, KLRG1, KPNA6, LAMA1, LAMC1, LAMC2, LBH, LCK, LHFPL2, LHFPL3, LINC02210-CRHR1, LRP12, LRRC4C, MACROD2, MAFK, MAGI2, MCTP1, MED13L, MEF2D, MELTF, MGST3, MORN4, MORN5, MRPS27, MSRA, MUC12, MYH10, NALF1, NCKAP5, NCMAP, NCOR2, NEDD4L, NEK10, NFASC, NME7, NOVA2, NPAS2, PALLD, PANX1, PARP1, PCDH10, PCDH15, PCIF1, PCNX1, PCSK5, PDE9A, PDILT, PEX5L, PGAM5, PIEZO2, PKHD1L1, PKIG, PLAG1, PLEKHA7, PLEKHB2, PLEKHG5, PNPLA8, PPP2R2B, PRDM8, PREX2, PRKG1, PRKN, PRPSAP1, PSMG2, PTGR2, PTK7, PTPRD, PTPRM, PTPRN2, PXK, RAB11B, RAB7A, RALGPS2, RANBP17, RARS2, RASAL2, RBFOX1, RBM33, RERG, RFLNA, RFTN1, RFX2, RNF166, RNF175, ROBO1, ROBO2, ROR1, RPRD1B, RPS6KA2, RPS6KC1, RUNX1T1, RYR2, SCN7A, SDK1, SELENOH, SEMA6D, SGK2, SLC14A2, SLC18B1, SLC25A15, SLC2A7, SLC41A1, SMTNL2, SMYD3, SND1, SNTG1, SORCS1, SPACA3, SPATS2L, SREK1, SRSF5, ST7, STIM2, STK31, STRA8, SUCLG2, TFDP2, TGFBRAP1, TMEM14B, TNFAIP2, TNIP1, TPRN, TRAF3IP3, TSC22D1, TTC29, TYK2, UBAC2, UNC13C, USP13, VAV2, VRK1, VWA8, WNT9A, WWTR1, XRN1, YY1, ZFP64, ZFPM2, ZNF274, ZNF385D, ZNF410, ZNF618, ZNF628, ZNRF1
